Paper: PMC11648501 (part 2 of 2)
Gene lists read by software from the paper's tables and supplementary files (Rummagene). Names were converted to human gene symbols, whatever the organism studied; row order is not kept.

Column: evcna-2-3-202-SupplementaryMaterials.pdf-30-miR-365a-3p
Genes (10): BCL2 CCND1 BAX SHC1 MAX IL6 ACVR1 PAX6 CDC25A KRAS

Column: evcna-2-3-202-SupplementaryMaterials.pdf-30-miR-30a-3p
Genes (12): NOTCH1 CEMIP2 CCN1 MECP2 THBS1 RUNX2 CDK6 VEZT XBP1 SLC7A6 BECN1 NFATC3

Column: evcna-2-3-202-SupplementaryMaterials.pdf-30-miR-296-5p
Genes (18): PIN1 SCRIB CDX1 IKBKE CASP8 KDR NGFR WNK4 NOTCH1 VEGFA PLK1 BBC3 ELAVL1 S100B HMGA1 HGS FGFR1 DLL4

Column: evcna-2-3-202-SupplementaryMaterials.pdf-30-miR-22-3p
Genes (38): BMP7 HIF1A MECOM MAOA PLK1 BMPR1B MMP14 MTDH BMP6 CSF1R MYCBP MTHFR ARPC5 CCNA2 NTRK2 ERBB2 ACLY HDAC6 LGALS1 ERBB3 HTR2C AKT1 ESR1 NCOA1 BSG ACVR1C BTG1 BDNF NET1 HMGB1 CXCR2 CCN1 CD151 MTA1 HDAC4 CDKN1A LGALS9 IRF5

Column: evcna-2-3-202-SupplementaryMaterials.pdf-30-miR-25-3p
Genes (29): RECK BCL2L11 CYP2B6 SMAD7 CDKN1C DHFR TP53 TNFSF10 RGS3 MDM2 ERBB2 EZH2 CCL26 DSC2 REV3L PRMT5 ATP2A2 PTEN HAND2 TCEAL1 KLF4 SEMA4C KAT2B MAP2K4 WDR4 CDH1 LATS2 FBXW7 CPEB1

Column: evcna-2-3-202-SupplementaryMaterials.pdf-30-miR-342-3p
Genes (13): SREBF2 BMP7 ID4 SREBF1 DNMT1 GEMIN4 MTDH TAB2 E2F1 TAB3 BIRC6 CTBP2 IKBKG

Column: evcna-2-3-202-SupplementaryMaterials.pdf-31-PGR
Genes (29): STAT3 TIMP1 RGS16 PRKN RASSF1 RALA TGFBR1 TCF4 PROX1 PTPN22 VEGFA RUNX1 SIRT1 PPP3CA TUSC3 RGS5 PRKCD PLAG1 TERT TWIST1 SAMHD1 PTEN PHLPP2 RASSF6 PTPN11 TGFBRAP1 PRAP1 RNF2 RAP1B

Column: evcna-2-3-202-SupplementaryMaterials.pdf-31-PTEN
Genes (16): TIAM1 TCEAL1 SLC2A1 WNT1 TACC1 TFRC UBR5 RAB5B TCF7 SP1 RCOR1 TET2 SNAI1 RGS2 SIRT1 PTMS

Column: evcna-2-3-202-SupplementaryMaterials.pdf-32-CHORDC1
Genes (6): MT-CO2 EPHA2 COL1A2 FH EZH2 CCN2

Column: evcna-2-3-202-SupplementaryMaterials.pdf-32-IL34
Genes (6): MAD2L1 MPL MAPK1 RAP1B OTUB1 N4BP1

Column: evcna-2-3-202-SupplementaryMaterials.pdf-32-CERS2
Genes (6): E2F1 FOXA1 ITGB8 CXCL8 DAB2 FOXO3

Column: evcna-2-3-202-SupplementaryMaterials.pdf-32-AURKB
Genes (6): CASP8 CASP3 CASP9 CDC34 CCR7 CCND2

Column: evcna-2-3-202-SupplementaryMaterials.pdf-34-GATA4
Genes (22): RB1 PTGS2 PLOD2 NR2C2 PDE4A TAB1 LARP1 USP9X NAMPT ULK2 IGF1R ST8SIA4 MIEN1 HGF TLR4 PTEN HAS2 KPNA2 SMAD1 JAG1 IGF1 TRAF5

Column: evcna-2-3-202-SupplementaryMaterials.pdf-34-KAT2B
Genes (19): TGFBR2 TUSC2 STK11 RPS6KA4 PTEN RHOC SMAD7 TP53INP1 MAPK9 SLC2A4 ZBTB4 ZNRF3 VEGFA MMP3 PHLPP2 RAB11FIP1 PDCD4 LATS2 PURA

Column: evcna-2-3-202-SupplementaryMaterials.pdf-34-CDK6
Genes (28): EGFR MYC IL6 HMGA1 FOXA1 NR1I2 NRAS PAK1 PARP1 HRAS E2F2 KRAS E2F1 IGF2 EZH2 HAS2 DICER1 ITGB3 EWSR1 NKIRAS2 MPL MAP4K4 CDKN1A NF2 IGF2BP1 LIN28B HMGA2 LIN28A

Column: evcna-2-3-202-SupplementaryMaterials.pdf-35-miR-130b-3p
Genes (34): MMP2 TP53INP1 DLL1 SAV1 DICER1 IRF1 LDLR CMPK1 ZEB1 CYLD PPARGC1A NKD2 SCD PTEN ITGB1 CCDC6 MST1 STAT3 PPARA RUNX3 PDGFRA CYP2C9 ERBB2 IGF1 UCP1 FMR1 UVRAG SMAD4 SNAI3 CSF1 NR3C1 ZBTB4 CCNA2 PPARG

Column: evcna-2-3-202-SupplementaryMaterials.pdf-35-miR-143-3p
Genes (41): FNDC3B LIMK1 FSCN1 MMP9 NFKB2 AKT2 FHIT AKT1 CYP2C9 COL3A1 HK2 KLF5 CCN2 HRAS MAPK7 DNMT3A NR2C2 MYO6 MDM2 DTNB IGF1R ITGB1 MMP13 CD44 BCL2 DDX6 BRAF JAG1 HNF4A COL1A1 NFATC1 SACK1F BAG3 IL13RA1 MMP14 GABARAPL1 MMP2 ITGB4 OSBPL8 KRAS MACC1

Column: evcna-2-3-202-SupplementaryMaterials.pdf-35-miR-148a-3p
Genes (41): IRS1 PBXIP1 IKBKB STAT3 BCL2 TMED7 BCL2L11 TGIF2 INO80 USP4 WNT1 SMAD2 RPS6KA5 ITGA5 VAV2 CCKBR CDC25B PDIA3 ITGB8 MMP7 ROCK1 WNT10B NRP1 SERPINE1 NR1I2 QKI CDKN1B ERRFI1 DNMT3B ACVR1 MAFB ALCAM MAP3K9 S1PR1 HLA-G MAP3K4 RUNX3 MET BAX TGFB2 DNMT1

Column: evcna-2-3-202-SupplementaryMaterials.pdf-35-miR-361-5p
Genes (5): STAT6 CXCR6 SND1 VEGFA TWIST1

Column: evcna-2-3-202-SupplementaryMaterials.pdf-35-miR-146b-5p
Genes (17): TLR4 NFKB1 CDKN1A TRAF6 ZNRF3 IL6 UHRF1 SLC5A5 MMP16 RARB PDGFRA ERBB4 KIT EGFR PAX8 IRAK1 HNRNPD

Column: evcna-2-3-202-SupplementaryMaterials.pdf-35-miR-34a-3p
Genes (18): LDHA CDK6 NCOR1 TGIF2 MET CD274 CTNNB1 FRAT1 NCOR2 AXIN2 XIAP SIRT1 PDE4B MYC SMAD4 DMAC2L BCL2 CCND1

Column: evcna-2-3-202-SupplementaryMaterials.pdf-35-miR-138-5p
Genes (40): EED RHOC AKT1 EZH2 CCND3 SIRT1 RARA ROCK2 CCND1 PTK2 BLCAP IGF1R CASP3 KDM5C CD274 BCL11A FERMT2 RMND5A EID1 SOX9 NFKB1 GNAI2 MAP3K11 ARHGEF3 H2AX MXD1 SENP1 CDH1 RELN SLC45A3 EIF4EBP1 S100A1 FOSL1 LCN2 FOXC1 HIF1A SNAI2 BAG1 ADGRA2 SOX4

Column: evcna-2-3-202-SupplementaryMaterials.pdf-36-miR-186-5p
Genes (18): TWIST1 ABCB1 SETD2 P2RX7 RELA NCSTN CSNK2A1 AKAP12 PTTG1 FOXO1 PAK5 GJA1 XIAP FGF2 VEGFA PPM1B HIF1A MAP3K2

Column: evcna-2-3-202-SupplementaryMaterials.pdf-36-miR-23a-3p
Genes (41): LAMP1 MYH2 PPP2R5E IRF1 RGS5 MYH4 CDH1 PTEN G6PC1 LRP5 FOXA1 POU4F2 HMGB2 APAF1 MT2A NEK6 FOXO3 GLS PPARGC1A HIP1R FAS MEF2C PTPN11 HES1 CXCL12 IL6R KLF3 ATAT1 HNF1B GJA1 HOXB4 CHUK CXCL8 HMGN2 FANCG LDHA HSP90AA1 LPAR1 MYH1 LDHB FZD5

Column: evcna-2-3-202-SupplementaryMaterials.pdf-36-miR-495-3p
Genes (17): MTA3 ATP7A AKT1 SMR3B ABCB1 HSPA5 TBC1D9 SOX9 CCL2 PBX3 MEIS1 RUNX3 MAT1A PTP4A3 BMI1 FOXC1 HMGA2

Column: evcna-2-3-202-SupplementaryMaterials.pdf-36-miR-19a-3p
Genes (41): ESR1 MAP3K5 RAB13 PMEPA1 MSMO1 PSAP FOXP1 DNMT1 CCND1 HOXA5 IL10 KAT2B ABCA1 PKNOX1 PRMT5 DPYSL2 ALOX5 MEF2D CUL5 BMPR2 NPEPL1 MTUS1 CD22 MYCN BCL2L11 ADRB1 PIK3CA ATXN1 RAB14 ERBB4 MECP2 IMPDH1 RHOB NR4A2 PTEN KIT AKT1 SMAD4 SIVA1 PHLPP1 MXD1

Column: evcna-2-3-202-SupplementaryMaterials.pdf-37-miR-134-5p
Genes (17): PAK2 RAB27A FOXM1 NANOG VIM ABCC1 GOLPH3 ZDHHC9 ITGB1 STAT5B KRAS OPRM1 PUM2 ERBB2 ANGPTL4 VEGFA MAGI2

Column: evcna-2-3-202-SupplementaryMaterials.pdf-37-miR-744-5p
Genes (7): TLE3 NKD1 SFRP1 MYC GSK3B ARHGAP5 EEF1A2

Column: evcna-2-3-202-SupplementaryMaterials.pdf-37-miR-301a-3p
Genes (12): SMAD4 RUNX3 CDC14A UVRAG TIMP2 NKRF BCL2L11 MAP3K5 MEOX2 SNIP1 PTEN SERPINE1

Column: evcna-2-3-202-SupplementaryMaterials.pdf-37-miR-29b-3p
Genes (41): COL1A1 BACE1 FGG ITGA6 COL4A2 CDK6 COL5A2 CTNNBIP1 COL4A1 BMP1 AKT3 GRN FGA DNMT1 GATA3 FGB FOS IL32 CDC42 ANGPTL4 ESR1 DNMT3A FBN1 BCL2 AKT2 DNMT3B IFNG CCND2 COL5A3 HMGA2 COL3A1 DUSP2 GSK3B HDAC4 IMPDH1 AQP4 HMGCR COL10A1 DNAJB11 ELAVL1 ADAM12

Column: evcna-2-3-202-SupplementaryMaterials.pdf-37-let-7c-5p
Genes (28): COPS6 BCL2L1 IL10 ITGB3 GPS1 AGO1 HMGA2 MAP4K3 MTOR RICTOR NRAS MPL PBX2 TNFRSF10B CDC25A CASP3 STAT3 CEBPB TRIM71 MYC IL6 TGFBR1 DICER1 NUMB IGF1R COPS8 HSPA4 TRIB2

Column: evcna-2-3-202-SupplementaryMaterials.pdf-37-miR-195-5p
Genes (40): RUNX2 BCL2 BTRC FGF2 HMGA1 RAF1 DICER1 CCND1 CDK6 ARL2 KDR VEGFA BIRC5 BLTP2 NKD1 CCND3 CCNE1 CHEK1 E2F3 CAB39 CHUK SMAD7 CDK8 CDC42 TBCCD1 RET CCL4 TAB3 BCL2L2 ELN SLC2A3 ATG14 INSR MYB CDK4 FASN CDC25A RPS6KB1 CBX4 MBD1

Column: evcna-2-3-202-SupplementaryMaterials.pdf-38-ABTB1
Genes (8): ACTB ACTN1 ACLY ACKR3 ACSL4 ACVR1 ACSL1 ACTG1

Column: evcna-2-3-202-SupplementaryMaterials.pdf-38-ABTB1_1
Genes (7): ACTN1 ACTG1 ACSL4 ACSL1 ACKR3 ACLY ACTB

Column: evcna-2-3-202-SupplementaryMaterials.pdf-39-ABCA1; evcna-2-3-202-SupplementaryMaterials.pdf-39-ABCA1_1
Genes (8): ABCG2 ABCB1 ABCC1 ABRACL ABL1 ABCB9 ABL2 ABHD17C

Column: evcna-2-3-202-SupplementaryMaterials.pdf-40-ACVR1B
Genes (20): ADAM17 AGO1 ACVR1C ACVR2A ADD3 AGPAT2 AIFM3 AGTR1 AGO4 ADORA2B ADAMTS9 AHRR ADGRA2 AGO2 ADAR AHR ADAMTS6 ADORA2A ADAM12 AIP

Column: evcna-2-3-202-SupplementaryMaterials.pdf-40-ACVR1B_1
Genes (20): AGO2 ADORA2B AHR AIP AKR1B10 AGPAT2 ADORA2A AKAP12 AHRR ADAMTS6 ADAM17 AIFM3 ACVR1C ADRB1 ADAMTS9 ACVR2A ADAR AGTR1 ADD3 ADAM12

Column: evcna-2-3-202-SupplementaryMaterials.pdf-41-ALDH3A1
Genes (38): ANGPTL4 AQP4 ARF4 ARHGEF3 ARID3B ARID1A APLN AP1G1 ANXA1 ANGPT2 ARF6 ARIH2 AQP1 APP ANKH AP2M1 ARHGDIA ARID3A ALPG ALDH5A1 ARG2 ARL2 ANG ANP32A ARF1 AR ARHGDIB API5 APC ALPK2 APOE AMACR ANK3 APAF1 APH1A ANKRD46 ARID4B ALOX5

Column: evcna-2-3-202-SupplementaryMaterials.pdf-41-ALDH5A1
Genes (40): ANK3 ANG APAF1 ALPK2 ANGPT2 ARID3B AP1G1 ALOX5 APC ALPG ARIH2 ANKRD46 AMACR ARHGDIA APLN AR ARID4B ARL4C APOE ARF6 ARHGAP5 ANXA1 ARID1A AQP4 APH1A ARID3A CHN2 ARF4 ANP32A ARL6IP5 APP ARHGAP1 ARHGDIB API5 ANGPTL4 ARL2 AQP1 AP2M1 ANKH ARF1

Column: evcna-2-3-202-SupplementaryMaterials.pdf-42-ATG12
Genes (27): BAK1 ATG14 BAG5 ATG2B BACE1 BAG4 ATG9A AURKB BAG3 AVEN BASP1 DMAC2L ATG7 BAX BAP1 ATG4B AXL ATM ATG4C AXIN2 ATG5 ATXN1 ATG4D BANP BAMBI ATG4A BAG1

Column: evcna-2-3-202-SupplementaryMaterials.pdf-42-ATG2B
Genes (29): BAP1 BANP ATG5 ATG9A BAG1 BASP1 ATM BAG5 BAMBI BAX BAK1 ATP2A1 BACE1 AXIN2 AXL ATG4C ATP7A AVEN ATG7 ATG4A ATXN1 BAG4 ATG4B DMAC2L BCL10 ATG4D AURKB BCAR1 BBC3

Column: evcna-2-3-202-SupplementaryMaterials.pdf-43-CYP1B1
Genes (37): CYP24A1 CYP2C9 DDX17 DKK2 DICER1 DDC CYP2B6 DLL4 DDAH1 DEDD DHFR DAAM2 DFFA DAXX DDIT4 DERL1 CYP3A4 DGUOK DNAJA4 CCN1 DIRAS3 DMD DGAT1 DACT3 DIO1 DDX6 DKK1 DNAJC27 DAPK3 CYP7B1 CYP2C19 DNAJB11 DLL1 DIMT1 DDX3X DKK3 DAB2

Column: evcna-2-3-202-SupplementaryMaterials.pdf-43-CYP2C9
Genes (38): DGUOK DKK1 DDAH1 CCN1 DIRAS3 DDX3X DNMT3B DAAM2 DICER1 DHFR DAXX DFFA DDC DLL1 DND1 DMD DNAJC27 DNMT1 DAB2 DDX6 CYP3A4 CYP7B1 DERL1 DKK3 DKK2 DEDD DNAJA4 DOCK1 DACT3 DDX17 DIMT1 DIO1 DLL4 DGAT1 DDIT4 DNM1L DNMT3A DAPK3

Column: evcna-2-3-202-SupplementaryMaterials.pdf-44-FZD6
Genes (29): GLI1 G6PC1 GPC1 GP1BA GDF5 GFRA3 GAPDH GNAI2 GLUL GLS GNA13 FZD7 GATA6 GJA1 GLS2 GIT1 GDAP1 GAB1 GATA3 GNAI1 GCM1 GATA2 GMFB GLI2 GATA4 GNAI3 GOLM1 GAS1 GAB2

Column: evcna-2-3-202-SupplementaryMaterials.pdf-44-GATA3
Genes (32): GNAI1 GRM4 GOLPH3 GRIN2A GDF5 GPR137B GPD1L GLUL GATA6 GNAI2 GEMIN4 GRM7 GMFB GPC1 GRB2 GFRA3 GOLM1 GLI2 GPR85 GATA4 GRB10 GLS2 GSK3B GPR78 GNAI3 GNA13 GIT1 GDAP1 GJA1 GP1BA GLI1 GCM1

Column: evcna-2-3-202-SupplementaryMaterials.pdf-45-HDAC11
Genes (36): HK2 HIPK1 HNRNPK HGF HIPK2 HMGA1 HIF1AN HMGXB4 HDAC2 HMGA2 HIP1R HOXA5 HMGCR HLTF HECTD2 HOXB3 HMOX1 HNF4G HOXA9 HMGN2 HIF1A HIPK3 HLA-G HDGF HMGB2 HES1 HOXA1 HDAC6 HGS HNF1B HMGB3 HIF3A HDAC4 HNF4A HOXA10 HMGB1

Column: evcna-2-3-202-SupplementaryMaterials.pdf-45-HIPK1
Genes (36): HLTF HOXC13 HOXA9 HSPB2 HLA-G HOXA10 HMGB3 ICAM1 HSP90B1 HRAS HNF4G HNRNPD HMGA2 HIPK3 HSPB6 ICAM2 HTR2C HS3ST2 HK2 HSPA4 HOXD10 HMGB1 HIPK2 HNRNPK HNF4A HMGA1 HOXB5 HSD17B1 HOXB3 HPGD HOXA5 HMOX1 HOXA1 HMGXB4 HSPA5 HMGCR

Column: evcna-2-3-202-SupplementaryMaterials.pdf-46-HSPA4
Genes (32): ICAM1 IL12B IFNAR1 IGF2 IER2 IL10 IGFBP1 IDH1 HSPA5 IKZF3 IGF2BP1 IL11 HSPB6 IKZF4 IFITM1 IKZF1 IKZF2 ICOSLG IL13RA1 IL12A IKBKE ICAM2 HSPB2 IFNB1 IGFBP3 IGF1R HTR2C IKBKB IGF1 ID4 IFNG IGF2BP3

Column: evcna-2-3-202-SupplementaryMaterials.pdf-46-IGF1R
Genes (33): IGF2BP1 IL1B IL6R INHBB IKZF1 IL4 IKZF3 IL21R IL10 ING5 IMPA1 IMPDH1 IL11 IKZF2 IMPDH2 IL25 IL1A IKZF4 IKBKG IKBKE IL18 IGFBP3 ILK IGFBP1 IGF2 IKBKB INPP4B ING4 IL12B IL34 IL12A IGF2BP3 IL6

Column: evcna-2-3-202-SupplementaryMaterials.pdf-47-LYPLA2
Genes (27): MAGEA6 MAP3K12 MAP2K6 MAP2K4 MAGEA3 MAP3K11 MACC1 MAP3K9 MAP4K4 MAP4K3 MAGEA2 MAPK1 MAP3K5 MAP2K3 LZTS1 MAP7 MAGEA12 MAFB MAP3K2 MALT1 MAD2L1 MAP3K7 MAP2K1 MAN1B1 MAOA MAPK14 MAP3K4

Column: evcna-2-3-202-SupplementaryMaterials.pdf-47-MAPK14
Genes (26): MARCKS MEF2C MAT1A MAPK8 MCM3 MBNL2 MDM4 MAPRE1 MBD2 MCL1 MECOM MAPK3 MEF2D MEOX2 MDM2 MBNL3 MAPK9 MEGF9 MCM2 MEIS1 MEN1 MBNL1 MAPK4 MECP2 MAPK7 MAX

Column: evcna-2-3-202-SupplementaryMaterials.pdf-48-MBNL3
Genes (29): MDM2 MLH1 MERTK MMP13 MGST2 MEF2D MMP14 MEF2C MFF MEST MIEN1 MIXL1 MCL1 MDM4 MGMT MCM2 MFN2 MEOX2 MEN1 MITF MLEC MEGF9 MECOM MET MMP1 MECP2 MEPE MCM3 MMP12

Column: evcna-2-3-202-SupplementaryMaterials.pdf-48-MIXL1
Genes (31): MMP16 MRE11 MTAP MST1 MTA1 MSH2 MMP2 MT1M MLH1 MMP1 MMP26 MPL MMP15 MSH6 MSH3 MMP24 MLEC MPRIP MNT MMP12 MMP3 MMP13 MSLN MSMO1 MRPS2 MRC1 MMP14 MMP9 MTDH MTA2 MTA3

Column: evcna-2-3-202-SupplementaryMaterials.pdf-49-NFATC3
Genes (8): NFKB2 NFKB1 NFIB NFE2L2 NFIX NFKBIB NFIA NFKBIA

Column: evcna-2-3-202-SupplementaryMaterials.pdf-49-NPEPL1
Genes (8): NR2C2 NR1H4 NR2F2 NR3C1 NPR1 NR4A2 NR5A2 NPTX1

Column: evcna-2-3-202-SupplementaryMaterials.pdf-50-NOTCH1
Genes (41): PARP8 PATZ1 NPAT NR4A2 NTF3 NR1I2 NPR1 NR5A2 NPTX1 OTUB1 PAK1 NR2C2 NUMB NRP2 NPAS3 OTUD7B OSBPL6 NTRK3 PAK4 NTRK2 OPRM1 PAK2 OSBPL8 NUDT1 OSBPL2 NR3C1 OXTR PAM NUP93 NT5E PAX6 NR2F2 NOX4 NOTCH2 NRAS PAX3 PAPPA NR1H4 P4HB PARP1 NRP1

Column: evcna-2-3-202-SupplementaryMaterials.pdf-50-OTUD7B
Genes (40): PCBP1 PDS5B PHF8 PCNA PDGFRB PAX3 OXTR PHB1 PAX7 PAK4 PDGFRA PHF10 PCBP2 PAX6 PAK5 PARP1 PAX8 PAM PBX3 P4HB PIAS3 PEA15 PAK1 PDLIM7 PARP8 P2RX7 PAK2 PA2G4 PCTP PDE4A PDCD4 PHLPP2 PCGF5 PAPPA PCGF2 PGR PEBP1 PER1 PHLPP1 PHLDB2

Column: evcna-2-3-202-SupplementaryMaterials.pdf-51-PBXIP1
Genes (38): PCBP1 PHB1 PCGF5 PIM1 PCNA PEA15 PCTP PCBP2 PHLPP2 PGR PDE4B PHLDB2 PDLIM7 PIK3R3 PDCD4 PHF10 PDGFB PIN1 PDGFC PDS5B PIK3CD PIK3CB PIK3CG PCGF2 PIAS3 PDGFRA PHF8 PDGFA PINK1 PIGF PIK3R1 PIK3R2 PDE4A PHLPP1 PDGFRB PEBP1 PER1 PDIA3

Column: evcna-2-3-202-SupplementaryMaterials.pdf-51-PIK3CB
Genes (40): PPM1B PPARGC1A POLR3D PLAT PLOD2 POLD1 PKD1 PODXL PITX1 PIK3R3 PKD2 PINK1 PPM1K PIM1 PPM1F POU4F2 PIK3R2 PPM1D POU5F1 PLAU PIK3CD PKNOX1 PLCE1 PIN1 POLR3G PPARG PLXNC1 PIK3R1 PLK1 PIK3CG PMEPA1 PLOD3 PLXNB1 PPARA PPIF POR POU2F2 PLAUR PLK2 PLAG1

Column: evcna-2-3-202-SupplementaryMaterials.pdf-52-PLAUR
Genes (36): POR PPP3CA PPIF POLD1 PPM1K PPIC POLR3D PPARG PPP1CC POU2F2 PODXL PRKCE PRDX6 PRKAA2 PLXNB1 PRKCD PLOD2 PRKCH POU5F1 PLXNC1 PPARA PLK1 POLR3G PRDM1 PRDM4 PRAP1 PPM1D PLCE1 PLK2 POU4F2 PPM1F PRKAA1 PPP1CA PPP1R10 PLOD3 PRDX3

Column: evcna-2-3-202-SupplementaryMaterials.pdf-52-PRDM1
Genes (39): PRKCH PTPN11 PSMD9 PTP4A3 PRRX1 PRKCE PTGES2 PTPN2 PRKAA2 PRDX6 PTPRF PROX1 PRDM4 PRRT2 PTMS PTP4A2 PTPN13 PTPRN2 PTPN22 PTPN1 PRDX3 PTPRJ PTH1R PRKCD PTGER2 PTEN PRKN PSAP PRKRA PRKD1 PTPN14 PSMD10 PTBP3 PTGS2 PTBP2 PRKG1 PRMT5 PRKAA1 PTPN9

Column: evcna-2-3-202-SupplementaryMaterials.pdf-53-PTBP2
Genes (38): PTP4A2 RAB14 RAB40C RAB15 PTPRO PTPN1 PXN PTPN22 RAD51 PTK2 PTBP3 PTPN2 RAD52 RAD21 PXDN PTPN11 PTH1R RAB11A PTPRN2 RAB5B PTX3 PTMS RAB38 PTEN PTGS2 PTPRF RAB5A RAC1 RAB12 PTGER2 PTPRJ PTPN13 PTPN9 RAB1A QKI PURA RAB27A PTPN14

Column: evcna-2-3-202-SupplementaryMaterials.pdf-53-RAB12
Genes (39): RAF1 RAB13 RAB14 RAN RB1 RAB38 RARB RAB15 RASA1 RASAL2 REST REG4 RAB1A RASGRP1 RBL1 RAB5B RCAN1 RARA RAB5A RASSF8 RB1CC1 RASSF1 RAD21 RAVER2 RCC2 RAP1B RDX RBL2 RCBTB1 RASSF6 RBP2 RECK RAC1 RAD52 RALA RAB27A RCOR1 RAD51 RELA

Column: evcna-2-3-202-SupplementaryMaterials.pdf-54-RASSF1
Genes (30): RBL2 RFX6 RBP2 RGMA RHO RGS16 RGS5 RASSF8 RB1 RAX RGS3 RHOA RCAN1 REV3L RBL1 RCOR1 RELN RECK RET RFFL RDX RCC2 RCBTB1 RFX7 REST RB1CC1 RASSF6 RGS2 RAVER2 REG4

Column: evcna-2-3-202-SupplementaryMaterials.pdf-54-RGS5
Genes (30): RXRA RUNX3 RHO RPA1 RICTOR RND3 RNF11 S100A8 ROCK1 RPS6KB1 RPS6KA4 ROBO1 RHOA RPS6KA3 ROR1 ROBO2 RNF2 RUNX2 RNASEL RNF144B RHOB RPS6KA1 RSU1 RHOC RTKN RHOBTB1 RREB1 RUNX1 RTN4 RPS7

Column: evcna-2-3-202-SupplementaryMaterials.pdf-55-RPS6KA1
Genes (39): SDC1 SCRIB RREB1 RUNX2 SATB1 SCNN1A SEMA4C SEMA7A RUNX1 RUNX3 SAPCD2 RPS7 RTN4 RXRA SCARB1 SELE SDHD S1PR1 S100A1 RPS6KB1 RPS6KA5 S100B SAMHD1 RRM2 SCD SDHA SEMA4D SATB2 S100A8 RSU1 SENP1 SEPTIN7 SEMA6A RTKN SERINC5 SAV1 SERBP1 SEMA3A RPS6KA3

Column: evcna-2-3-202-SupplementaryMaterials.pdf-55-SEMA4D
Genes (39): SIAH2 SH3PXD2A SIRT6 SENP1 SERPINI1 SH3BGRL SKI SGPP2 SIVA1 SET SFRP2 SFRP1 SETDB1 SIRT1 SERBP1 SHC1 SHMT2 SERPINB5 SEPTIN7 SEMA7A SERPINH1 SERPINF2 SIRT2 SFRP5 SH3GL1 SEMA6A SLC16A1 SIRPA SERPINE1 SETD2 SGPL1 SIKE1 SIRT7 SIX1 SERINC5 SKP2 SERPINB9 SLAIN1 SIGLEC1

Column: evcna-2-3-202-SupplementaryMaterials.pdf-57-SMURF1
Genes (42): SOCS1 SPRY1 SPRED1 SOX17 SPI1 SNAI1 SRC SP4 SPTBN1 SOD2 SRGAP1 SOX6 SOX4 SOX9 SPRY3 SP3 SOCS6 SOCS3 SRGAP2 SP1 SOX5 SPRY2 SOCS7 SNAI3 SOD3 SNAI2 SND1 SPTLC1 SOCS5 SPARC SRSF10 SPHK1 SSX2IP SRR SP7 SOST SPRY4 SRSF1 SPRED2 SRSF11 SOX2 ZNRD2

Column: evcna-2-3-202-SupplementaryMaterials.pdf-57-SPRY2
Genes (42): STRADB SPTBN1 SREBF2 SPRY4 SUZ12 STARD13 ST7L STAG2 TAB2 SRC SYK SPRY3 SRGAP1 STAT1 SPTLC1 STAM2 SREBF1 SRGAP2 STUB1 SRSF10 STMN1 SWAP70 ST8SIA4 STK40 STAT5A STK11 STAT5B SRSF11 ST3GAL6 TAB1 SRR STX16 SRSF1 ST14 ZNRD2 SYT1 SRF STAT3 SUFU SUV39H1 SSX2IP STX1A

Column: evcna-2-3-202-SupplementaryMaterials.pdf-58-STAT6
Genes (27): TAB3 TBC1D2 SUZ12 TAB1 TAC1 TACC1 STK40 TAP1 STX1A STK11 TBK1 STX16 TBC1D1 TAL1 STUB1 TBCCD1 SYT1 SYK TACC3 TBX21 STMN1 TARBP1 STRADB TBXA2R SUFU TCEAL1 SWAP70

Column: evcna-2-3-202-SupplementaryMaterials.pdf-58-TBXA2R
Genes (28): TF TCF4 TGFBR3 TFF1 TET1 TFAM TCF7 TFRC TERT TFPI TDG TET3 TCF3 TGFBI TFF2 TCEAL9 TFAP2A TCF21 TGFA TEX261 TGFBR2 TFAP2C TGFB1 TGFBR1 TFEB TGFB2 TCEAL1 TET2

Column: evcna-2-3-202-SupplementaryMaterials.pdf-59-TNFSF10
Genes (41): TPPP3 TRIM27 TOX TP53 TRAPPC2B TSC1 TOP1 TREM2 TOPORS TRIB3 TRPC6 TNFSF13 TP53I11 TRIM29 TRIM68 TPRG1 TRAF4 TP53BP2 TRIB2 TRIM11 TRAF7 TRAF3IP2 TPM3 TRPS1 TRIM71 TRIM8 TRAF5 TNRC6A TSG101 TP63 TPD52 TP73 TNFSF11 TPM1 TP53INP1 TRPC5 TRIB1 TRA2B TNK2 TNFSF12 TOB1

Column: evcna-2-3-202-SupplementaryMaterials.pdf-59-TREM2
Genes (39): UBE3C TRIM8 TRPC6 UBE2F UBR5 TRPS1 TRIB2 UBE2I TRIM27 TUBB4B TWIST1 USP9X UCP1 UNG TRIM68 VAMP2 ULK1 USP18 TTK TRIM11 TSPAN6 UBE2C TUG1 USF2 TRIM29 TSG101 TRIB1 TRIB3 TUSC3 UBE2N ULBP2 ULK2 UHRF1 USP14 TWF1 UVRAG TRPC5 TUSC2 VDAC1

Column: evcna-2-3-202-SupplementaryMaterials.pdf-61-PATZ1
Genes (24): PCTP PIAS3 PIK3CB PLK2 PIGF PEBP1 PDGFB PLAG1 PIK3CG PDGFRB PBX2 POU4F2 PAX3 PHB1 PODXL PAX7 PER1 PIK3R2 PDS5B PINK1 PIK3CD PDGFA PDGFC PHF8

Column: evcna-2-3-202-SupplementaryMaterials.pdf-61-PTPRN2
Genes (23): RNF11 RBL2 RBL1 RAB13 RAD52 RELA RAB14 RAB11A RASA1 RAB27A PUM2 RND3 RAD21 RHO PTTG1 ROCK1 RAB11FIP1 RARB PURA RHOB RB1 PTPRO RHOA
